Gene lists read by software from the paper's tables and supplementary files (Rummagene). Names were converted to human gene symbols, whatever the organism studied; row order is not kept.

Genes (20): P3H2 FHL1 ADM2 PDGFC CKMT1A SOX9 FUT3 SEMA3E MCAM HKDC1 ISL1 DPYSL3 TGFB2 ACVR1C BTG1 GDF15 SYK ACVR1 CDK14 CXCL8
Column: 18_2022_4445_MOESM1_ESM.docx-3-Gene
Caption: Supplementary file1 (DOCX 142 KB)

Paper: PMC9287261
